Paper: PMC6454005
Gene lists read by software from the paper's tables and supplementary files (Rummagene). Names were converted to human gene symbols, whatever the organism studied; row order is not kept.

Column: Table_2.xlsx-Sheet1-Gene_ID
Caption: accession number GSE126504. We identified a total of 104 genes that were significantly upregulated (**Table S2**)  Click here for additional data file
Genes (53): ABCC8, ADD2, ARHGEF4, ASPNAT, ATP6V1B1, B3GNT4, BTBD16, C3orf18, CA4, CASP10, CCDC69, CERCAM, CHAMP1, CLCN1, COL7A1, CYP26B1, DDIT4, DEF6, ETFBKMT, FBLN5, FOXP2, FUT3, GABRP, GSTA2, INPP5J, IRF2BPL, KCNE3, LCN2, LDHD, MAPK14, MRAS, NLGN3, NOXA1, NUPR1, PALM3, PCOLCE, PPFIA4, RAPGEF4, RIMS3, RXFP4, SEMA3F, SH2D6, SLC1A7, SLC26A9, SPINK5, SRRM3, SUOX, TMEM125, TMT1A, VSIR, YPEL1, ZFHX2, ZNF133

Column: Table_2.xlsx-Sheet1-Gene_name
Caption: accession number GSE126504. We identified a total of 104 genes that were significantly upregulated (**Table S2**)  Click here for additional data file
Genes (59): ABCC8, ADD2, ARHGEF4, ASPNAT, ATP6V1B1, B3GNT4, BTBD16, C3orf18, CA4, CASP10, CCDC69, CD37, CERCAM, CHAMP1, CLCN1, COL7A1, CYP26B1, DDIT4, DEF6, ETFBKMT, FAM131B, FBLN5, FOXP2, FUT3, GABRP, GSTA2, INPP5J, IRF2BPL, KCNE3, LCN2, LDHD, MAPK14, MRAS, NLGN3, NOXA1, NUPR1, PALM3, PCOLCE, PPFIA4, RAPGEF4, RIMS3, RXFP4, SEMA3F, SH2D6, SLC1A7, SLC26A9, SLC29A4, SPINK5, SRRM3, SUOX, TMEM125, TMT1A, TRIM31, VSIR, YPEL1, ZFHX2, ZNF133, ZNF69, ZNF740

Column: Table_6.xlsx-Sheet1-Source
Caption: which MMP1 was one of the proteins having the highest score (score = 882) (**Table S6**)  Click here for additional data file
Genes (5): ABCC8, CAV1, MAPK14, PRKAR1A, PTGS2

Column: Table_6.xlsx-Sheet1-Target
Caption: which MMP1 was one of the proteins having the highest score (score = 882) (**Table S6**)  Click here for additional data file
Genes (42): ARHGEF4, ARL4C, ARSG, ATP6V1B1, CA4, CAV1, CLCN1, CXCL8, DDIT4, EMP1, FGL2, FKBP1A, FOSL1, FUT3, GNAL, HRH1, HSD17B1, IL33, IL6R, KCNE3, KCNJ13, LCN2, MAPK14, MMP1, MMP10, MMP13, MMP7, MRAS, NOXA1, POU5F1, PRKAR1A, RAPGEF4, SERPINA5, SLC16A7, SLC2A2, SPINK5, TBC1D26, TTR, ZNF133, ZNF286A, ZNF69, ZNF740

Column: Table_3.xlsx-Sheet1-Gene_name
Caption: significantly upregulated (Table S2) and a total of 83 genes that were significantly downregulated (**Table S3**)  Click here for additional data file
Genes (38): ARL4C, C3orf80, CAV1, CAV2, CXCL8, DHRS9, EMC6, EMP1, FGL2, FOSL1, GNAL, GUCD1, HRH1, HSD17B1, IL33, IL6R, KRT13, LMLN, MMP1, MMP10, MMP13, MMP7, MRFAP1, MUC5AC, NAPEPLD, PTGS2, RASSF5, RBPMS2, REG4, SLC16A7, SLC28A3, SLC5A11, TCN1, TMEM33, TTR, ZBTB1, ZDHHC12, ZPLD1
